Paper: PMC10182982
Source: Rummagene, which extracts columns of genes from supplementary tables. Genes are given as human symbols even where the study used another organism, and not in the table's order.

Column: 41419_2023_5795_MOESM1_ESM.docx-1-Protein
Caption: by Shanghai General Biotechnology Co., Ltd. (Shanghai, China), with sequences listed in Supplementary Table **1**  Supplementary Tables
Genes (13): HMGCS1, ATP5F1A, MLX, PFKFB4, GRWD1, RUVBL2, WDR48, FBXL7, CLCF1, STIP1, AURKA, GMPPA, FGD2
